Paper: PMC12495979
Gene lists read by software from the paper's tables and supplementary files (Rummagene). Names were converted to human gene symbols, whatever the organism studied; row order is not kept.

Column: dddt-19-8843.nxml-Table_2-Molecule_Name
Genes (8): CYP1A1, MMP1, MMP9, MYC, PPARG, PTGS2, SLC2A4, TNF
